Paper: PMC3383766
Source: Rummagene, which extracts columns of genes from supplementary tables. Genes are given as human symbols even where the study used another organism, and not in the table's order.

Column: nihms370283.nxml--Gene
Caption: rate. This identified 18 significantly mutated genes (SMG) with a convolution FDR < 0.26 (**Table 1**)  Significantly mutated genes identified in 46 whole genome and 31 exome sequenced luminal breast cancer patientsMAP3K1PIK3CATP53GATA3CDH1TBX3ATRRUNX1ENSG00000212670RB1LDLRAP1STMN2MYH9MLL3CDKN1BAGTR2SF3B1CBFB
Genes (17): PIK3CA, LDLRAP1, RB1, CDKN1B, TP53, MYH9, CBFB, AGTR2, SF3B1, GATA3, CDH1, RUNX1, MAP3K1, STMN2, ATR, TBX3, KMT2C
